Gene lists read by software from the paper's tables and supplementary files (Rummagene). Names were converted to human gene symbols, whatever the organism studied; row order is not kept.

Genes (7): GAPDH CD44 BGLAP SPP1 TNMD CBS MKX
Column: mmc1.docx-3-Antibodies

Paper: PMC11298937
